Paper: PMC6292174
Source: Rummagene, which extracts columns of genes from supplementary tables. Genes are given as human symbols even where the study used another organism, and not in the table's order.

Column: 13059_2018_1598_MOESM2_ESM.xlsx-Table_S5-Unnamed_11
Caption: between the strains were quantified genome-wide, ETnERV showed a higher level of conservation between 1**2**  Supplementary Tables. This file contains 5 supplementary tables for this paper. Table S1. List of 4Tran samples. Table S2. List of oligos used for 4Tran. Table S3. Integration differences between mouse strains with annotations of sequence variants from the Mouse Genome Project Database. Table S4. Differential interactions. Table S5. List of Potential Regulatory Interactions. (XLSX 151 kb)
Genes (233): DOP1A, RPL11, TIGD4, TMEM80, TMEM158, POLR1B, EIF3D, AANAT, HAUS8, TTI2, KLF3, C5orf34, EEA1, HSPA4, EXT2, KIF13A, HRH1, MAP2K3, CBS, CYP46A1, USP48, MARK2, PRXL2C, MTMR12, LITAF, CLIP1, MIOS, PTGER4, PACSIN2, GTPBP3, FUT8, SLC25A23, RHBDD3, USP9X, GIMAP8, DESI2, IARS1, ARMC5, ID3, PPIP5K2, EXOSC4, SEC22B, SLC30A4, DHRS7B, UMAD1, MAN2A2, XKR9, PTK6, PIGZ, CCDC85B, NDUFV3, PRIM2, MICU1, FAF2, RPRD1B, DEAF1, UBE2O, FAM76A, IFT27, CAPN7, ZYX, SMIM7, ATP5F1E, PATL1, CYLC1, ZMAT3, HNRNPH3, UBE3D, RDX, OXA1L, CASP2, TRIP10, SERPINB6, C5AR1, RPS6KB2, TMEM38A, TMEM92, ZMIZ2, GIN1, LGALS3BP, MYPN, ACP2, IGFBP3, HUS1, AP3S2, PDP1, BRI3, SORT1, NCF4, SRSF12, ATG12, NT5E, ABCB8, SLC9A8, NR1H3, TUFT1, CTSO, IRF2BP2, EWSR1, MED13L, AP3S1, KIAA1143, C1QTNF6, PFKL, SHF, IRF2BPL, UPK2, DPY19L4, JOSD2, CAVIN1, CFL1, FIP1L1, SLC38A2, EXT1, COL1A1, POFUT3, FIBP, TMEM120A, RPA3, NICN1, PBLD, ZNF668, AQP3, ERVH48-1, IFI6, IFITM3, A4GALT, CEP55, TMEM139, EFEMP2, RPUSD4, SUCO, CETN3, TRIM11, MACROD1, RNF122, C1GALT1, DDB2, SPAG9, NDOR1, SCGB1C2, KIF15, ZNF710, RCC2, GPR108, HDDC3, MEOX1, TMEM203, CALHM3, LTV1, ANO8, ZCCHC10, TMEM106B, B4GALT1, SACM1L, HBS1L, APAF1, MYO9B, DCAF15, FURIN, CAMK1D, IL4R, SCAMP3, WBP1L, KDM8, ICE1, MRPL39, OPN1SW, BLM, RCCD1, ARFIP1, PKNOX1, PGRMC2, E2F6, GASK1B, MUS81, FAM91A1, TST, PUM1, ZC2HC1B, INHBA, SLC35A2, SIRAL1, ZNF646, TOB1, SMU1, NAMPT, LACTB2, UNC45A, RGPD8, CLCN1, CHMP5, PALMD, GDF9, PRCD, PHLPP1, FES, IFITM1, PLK2, IKBIP, DTX4, GLCCI1, U2AF1, SPOCD1, DNAJC12, DDX6, RNF19A, LOC102724594, MARCKS, DNAJB6, ANTXR1, PRDM9, FXYD7, ACO1, PAWR, PODNL1, TAF5, CENATAC, BAG1, ERCC6, ABHD4, UQCRQ, CAMKK1, LRIG2, HERC4, COX6B1, ANPEP, MGST3, SCGB1C1, PNRC1, PLS3, TTI1, ZNF714
